Source: Rummagene, which extracts columns of genes from supplementary tables. Genes are given as human symbols even where the study used another organism, and not in the table's order.

Genes (8): C6 CD1A C5 C2 C7 CD2 C4A CD4
Column: v1.xml-Table_1-Injury_Level

Paper: PMC7517670
